Paper: PMC7679387
Source: Rummagene, which extracts columns of genes from supplementary tables. Genes are given as human symbols even where the study used another organism, and not in the table's order.

Column: 41598_2020_Article_77171.nxml--Enzyme
Caption: Next, we tested VZHE-0**3**  In vitro CYP Inhibition with VZHE-039Control InhibitorCYP1A2CYP2C8CYP2C9CYP2C19CYP2D6CYP3A4CYP2B6
Genes (7): CYP1A2, CYP2B6, CYP2C19, CYP2C8, CYP2C9, CYP2D6, CYP3A4
